Paper: PMC12071107
Gene lists read by software from the paper's tables and supplementary files (Rummagene). Names were converted to human gene symbols, whatever the organism studied; row order is not kept.

Column: animals-15-01320.nxml-Table_5-Gene
Genes (19): IGLON5 TPSB2 SSTR5 PARD6G LIM2 TEKT4 CLDND2 NKG7 SOX8 LMF1 SIGLECL1 PDYN VSIG10L ADNP2 C1QTNF8 PPARGC1A ETFB CACNA1H SIRPA

Column: animals-15-01320.nxml-Table_6-Gene
Genes (35): SOX8 ARMC5 SLC5A2 OR7D4 VSIG10L PDYN SIRPA TPSB2 IGLON5 BAIAP2L2 SEPTIN14 TNS1 LMF1 MICALL1 ETFB CLDND2 SOX10 PICK1 SSTR5 MRPS17 NKG7 AHSP SLC16A8 ITGAD TEKT4 LIM2 ZNF713 COX6A2 C1QTNF8 SIGLECL1 RUSF1 POLR2F TGFB1I1 CACNA1H PLA2G6

Column: animals-15-01320.nxml-Table_7-Gene
Genes (24): LINGO1 SOX10 CACNA1H VSIG10L BAIAP2L2 SIGLECL1 SOX8 IGLON5 MICALL1 TEKT4 TPSB2 SSTR5 PLA2G6 PICK1 CLDND2 SLC16A8 NKG7 MGAT5B ETFB CIMAP1C MFSD11 C1QTNF8 POLR2F LIM2
